Paper: PMC13606699
Source: Rummagene, which extracts columns of genes from supplementary tables. Genes are given as human symbols even where the study used another organism, and not in the table's order.

Column: v1.xml-Table_1-Parental_Gene
Genes (12): YAP1 MET FNDC3B XPO1 ERBIN CCDC66 FMN2 SMARCA5 CAMSAP1 PPP1R12A HIPK3 ZNF609

Column: v1.xml-Table_3-Gene
Genes (48): POLE NTHL1 BRIP1 BMPR1A EPCAM BRCA2 KRAS MLH1 FAN1 MSH3 RAD51B POT1 NBN ATM GALNT12 RAD51D MSH6 STK11 TP53 MUTYH POLD1 SMAD4 PTEN RNF43 BUB1 RAD50 CDH1 APC CCSER2 XRCC2 RAD51C MRE11 MBD4 RIC8B MSH2 BARD1 RPS20 BRCA1 CHEK2 FANCM NRAS TBP ABRAXAS1 AXIN2 GREM1 PALB2 RINT1 BAP1

Column: v1.xml-Table_4-Gene
Genes (10): CDH1 GALNT12 BRCA2 TP53 AXIN2 RNF43 CHEK2 BRCA1 APC BUB1

Column: v1.xml-Table_5-Gene
Genes (22): ABRAXAS1 BRIP1 MLH1 BARD1 CCSER2 APC RNF43 POLD1 ATM CHEK2 RIC8B XRCC2 MSH3 SMAD4 NTHL1 MBD4 KRAS AXIN2 MSH2 FAN1 MRE11 BMPR1A
